Gene lists read by software from the paper's tables and supplementary files (Rummagene). Names were converted to human gene symbols, whatever the organism studied; row order is not kept.

Genes (1530): INO80B, RPL13, SIX5, CARNMT1, MOSPD1, ST8SIA1, TRPM4, SLCO2B1, LENG8, HS3ST2, UPF3A, CSF1, ARHGEF10L, RPL36A, AFAP1L1, VAMP3, ALG13, TRPV5, TMUB2, PTCH2, IQCC, KLF6, BTG2, RILP, CAPS, ZSCAN16, HAGHL, EIF2A, SACK1A, DNM1, RPS12, KDM4B, CAMK2D, ZNF862, PPP2R5B, BTNL9, ADCK1, IRS1, STARD10, SMOX, ELMO1, ZNRF1, VEGFA, RPL14, MAT2A, EIF3H, DDX60, PHOSPHO1, GPR52, STX7, STX4, CCS, ARRDC2, ANAPC10, JUN, DUOXA2, CCN2, KCNJ14, SLC66A2, SREBF1, TTC8, RPL37A, NFKBIA, HIKESHI, RIC1, SAXO5, TTC13, RRAS, BCAR1, FBXL8, THBS1, DECR2, ELOVL1, CIART, MBD5, APBB3, GLI4, HSD17B6, ZC3H6, AMDHD2, MBOAT2, MTUS2, SIAH2, ASB6, RAB5B, TSKS, KCNN4, SHISA7, GOLGA1, RAB2B, SPPL2B, KCTD11, ULK2, HDAC5, ACADVL, POF1B, RPLP2, CALD1, CDK20, BAD, CDC37L1, FAM193B, CFAP263, RPL7A, ZNF579, NEO1, PABIR1, NT5C, ACOX1, ATXN2L, NDRG1, TTYH2, MRPS17, CDC42EP4, PLSCR4, GBGT1, MAST1, GIPC2, SLC16A9, C12orf60, KRT19, DNAI7, AGBL2, GREB1, SLC12A4, MLLT3, NBL1, ZSCAN21, USP48, PLXNA3, PLTP, TTC21A, HCN3, DCAF15, FBXO34, DYNC2LI1, HES5, CSNK2A2, BTG1, TMEM120A, HEMK2, YPEL4, AMIGO2, PCSK1N, LPP, RPL24, TJP1, SGK1, TNFRSF1B, HK1, ACSM3, PLPP3, DORIP1, MRNIP, CPS1, TTC39A, FGFR1OP2, SPTBN2, TMEM63C, PPM1K, ZNF280D, CPM, LRIG3, SP6, SLC9D1, NACA, TP53I3, RPS4Y1, RBCK1, PATE4, TANC1, CYTH1, U2AF1L4, TLR5, AKR1C1, ACP5, NECAB3, RADX, C22orf23, RPS4X, CD2AP, PQBP1, HSD11B2, LDHD, NLK, SLC5A2, KMT5A, VIL1, RAB11FIP1, DCTN3, FHL3, ALOX15B, ADHFE1, FGF2, MKRN1, ACAD10, ABTB1, LETMD1, C3orf18, TRIM29, CNKSR3, DERL3, UBE2G2, PSMD9, PRR14, PTPRH, TRPC1, EIF1B, KCNMA1, DNAJB2, IFNK, TM7SF2, OSTM1, TENT5B, A2ML1, FOXO4, WASHC1, CDKN2B, HES6, RPL26, ZNF775, ZSWIM5, SACK1F, FRAT2, ARHGAP33, ASPDH, CHSY3, VAT1L, PDE5A, APPL2, TAX1BP3, RPL10, SNW1, GPKOW, HSPA6, NECAP1, FBXW7, PPME1, HSF4, ST6GALNAC4, PTOV1, MBD6, BTAF1, MDM4, SLC31A1, CYTH3, TSPAN32, CARF, ATP8B1, TRIM63, RELN, PAN2, RSRP1, THBS3, LRRC26, CSGALNACT1, AKAP19, PKD1, CTSE, GP9, CKB, SOFU1, JAKMIP1, CAPN5, VSIG4, TCEANC, SELP, GRTP1, NET1, ALOX12B, PISD, BKGD, ABHD4, DDHD2, TNS1, MST1, WWC3, TRMT1, NR1H2, RAB40B, SLC25A25, KLC4, RPS14, PAX9, DTWD1, MINDY4, GIGYF1, SS18L1, ARHGDIG, TMOD1, CYP27A1, DENND10, EVI5, CR2, MRPL55, ZNF581, REC8, SCGB3A1, SLC25A42, C10orf88, STX1A, CCDC159, L1CAM, CIRSR, ACKR1, MAFG, KIF5A, KIFAP3, ZNF273, TOMM7, RAP1GAP, SLC48A1, KCNQ4, STARD3, TRIM67, ZNF175, RPS28, ENO2, ACTR10, PRKAB2, ZNF251, SPESP1, TLE1, LGMN, TMEM141, ANKZF1, RCCD1, BBS2, RPS15, AIG1, RPL8, CDC42BPA, SRPX, ZCWPW2, ABI3BP, ABCC3, MCRIP2, GTF2IRD2, TLCD4, SH3YL1, HBM, GAD1, ANAPC16, PTCRA, RWDD3, IFIT3, PHF7, PRRT2, SRD5A1, WASHC2C, PPARD, YJU2B, C5AR1, USP6NL, TSPAN6, TJAP1, HAUS3, DNAJB4, CCDC154, MRPL45, HES2, KCNH2, ARGLU1, DDX60L, SNAP47, TSLP, TAC3, ARL2BP, CYP2E1, LEPROT, KANK2, OVGP1, ASB7, PCSK7, MYLK, CDK8, SACK1H, THTPA, BEND2, DNAL4, SPSB3, DYRK3, MAP3K10, STRN3, DNAAF9, ZNF205, RNPEPL1, TRIP10, ANO9, SH2B1, COLEC12, CLBA1, KLF15, TACC2, AK7, SORCS2, AGER, S100A10, ADIPOR1, DYNC1LI2, ALPL, CSNK1E, C1D, UNC13B, PCP2, PDE9A, FOS, CDKN2A, GP1BA, WDR5B, CREBL2, RNF11, TMEM117, ELMO3, SLC12A9, C1QC, MPPE1, KRT13, MTURN, CAPS2, IRX3, ZBTB22, HOMEZ, NEK11, JUND, VXN, TXNDC16, UNC5CL, ABRAXAS1, SUPT7L, CCDC78, TRIM7, CCDC32, SGPP1, ABCG2, ROR1, BCL2L11, ACSBG1, NME4, ASAP2, SNAP23, GNB5, TCEA2, RTL9, ASNS, DDX3Y, PLIN2, ZFP36, PKHD1L1, KHNYN, RHD, ACYP1, BSCL2, TBC1D12, TPRA1, ERGIC3, PIP5K1B, POU3F1, PHYH, KAT2B, CEMP1, ADCK5, ELMOD3, PKD1L3, KAT2A, BBS1, USP44, SDSL, CCNE1, R3HDM2, APOL2, HEXIM1, SULT1A2, EMID1, PALM, SLC22A23, RARG, PEX12, MYL5, PKDREJ, MGAT4B, TAF8, ZAR1, RPL31, TMPRSS9, FAM174A, PARP10, PLEKHF2, GET4, OGA, ZNF446, RELB, VCF1, TSPAN10, TOM1L2, GAREM2, CPEB2, BAP1, FANK1, LRFN4, PIGQ, ARHGAP8, RPL18, PHF1, RAB11FIP3, KIZ, DPH5, AXL, PLIN5, GP5, PRKAB1, PLCL1, CHMP1B, ATF3, AFMID, PGD, NUP42, ANKRD9, SEMA6C, PNPLA7, OSBPL2, FAM178B, DPEP2, KIFC2, DNAI4, RYR3, FLT4, WDR19, LIN7B, RPL37, GASK1B, SLC37A1, PCK1, LYRM7, TUBE1, CCDC122, CTTN, IFT80, DMTN, SRC, FHIP1B, BEX4, SUPT4H1, KLHL32, RGS10, WDR59, RPS3, SLC2A3, NR4A1, CPEB1, TSPAN5, PLA2G7, GIPC1, MAST3, AREL1, MICAL2, FHDC1, CRADD, C14orf93, TAF4B, NXN, MAD2L1BP, VPS33B, KLHDC8A, CMTR2, KLHDC1, RPS19, FHIT, ANKRD24, LRP11, PRICKLE1, SPIN2B, RFPL2, ICAM5, ACBD4, TRIM10, GCLC, NT5M, ZMYM6, SCNN1D, CNOT12, RGS6, FRAT1, TK2, BMP6, REM1, SMAD3, PBX2, FCN1, MIPOL1, PAPPA, TMEM161B, IFRD1, TCP11L2, FAM110A, RPS9, ZNF276, CDKN1B, NEK1, SUN1, MOSPD3, LHPP, PGBD1, ZHX3, GCHFR, SFXN3, PRAF2, GYPA, SYF2, CDKN2D, PPP1R16A, HPS1, RPL9, CARS1, AGFG2, BOK, TPP1, FCGBP, SH3BGR, CITED2, PTP4A2, ELK1, RILPL1, ZFC3H1, ABHD6, KHK, RMDN3, DSTN, SOX6, CCDC69, RASD1, SYNGAP1, SAV1, LYRM9, MVP, CELSR2, CCNL1, RCOR3, TSTD1, MXRA8, CYP4F12, ZNF23, CCDC27, SIRT3, TIGD6, KPTN, KLHL7, PHLPP2, IGBP1, BBS5, ZNF345, FCRL6, VPS9D1, ATG16L2, GFUS, PSMF1, PPP1R13L, H2BC11, SDHAF4, EPS8, LSMEM2, ESAM, IRAK2, PNPLA8, ACCS, RPL3L, IL11RA, AKAP4, GTF2IRD1, DEGS2, ALKBH6, OCEL1, PARP15, FRS3, SGMS1, SENP7, GGT7, CMPK2, TGFB1I1, TPM1, TCAP, GRINA, NPC1L1, PIK3IP1, LRRC7, RHOB, YBX2, RPS25, KLF11, ZNF580, PNRC1, TSGA10, C11orf68, LRP12, MSR1, KLF10, LRRC8E, ZMYM5, MYO6, DMPK, PHYHD1, PLEKHM2, JUNB, WNK3, P2RX5, JOSD2, EPS8L3, MAN2C1, TMEM119, CACNA1H, PARD6A, LRG1, GLRX, ZNF846, TMC5, MKNK2, XK, OSBPL7, GYPC, EIF4EBP3, DDN, MZF1, TOM1L1, STYX, ITGBL1, KCTD12, GPR155, ABCB4, GPR176, SYN1, ZNF433, GEMIN8, KIAA1191, LRRC4B, ZNF277, CXCL8, SLC37A3, C3, CRISPLD2, GFI1B, MED25, SULT1A3, SYCP2L, APOL4, NRP1, KHDC4, PAQR9, AP2A1, LENG9, MAPRE3, TMCC2, DCUN1D1, DUOX2, VAMP2, SDC3, PIK3R2, TBCC, DMWD, NOL3, TRIM6, CRTC1, NRBP2, DNAH14, GSAP, SRRD, GOLM1, DEDD2, DNAJC28, ST7, TNFSF9, STK36, MFHAS1, SPATC1L, PRKAR1B, RNF215, ATF7IP2, NYNRIN, CFAP77, CCL4L1, AIRIM, ETNK1, TCTN1, TUBGCP6, FRMD4A, PRPS2, AARS1, MAF1, RNF187, ANO8, CR1L, CREB3L3, SLC14A1, AP2B1, RNF217, MMEL1, PPID, SLC25A43, AP3B2, TRIM66, PLXNB3, IMMP2L, FBF1, SLC36A1, LRRC56, CNOT10, MEF2B, REPS2, DCAF6, YOD1, GARRE1, RPL36, RRAGB, POLI, SLC6A8, SLC25A39, PGGHG, ULK1, HIF3A, RNF14, KLHDC8B, NDEL1, FGF17, RBM38, GABARAPL1, PPP1R15B, KIF1C, NSMCE2, PRKN, TUBG1, MMP19, PDZK1IP1, TRIB3, PAIP2B, HDAC6, SFRP5, ADORA3, TMEM200B, PDIA2, LIN7C, NPHP3, JRKL, CHRNA2, ST3GAL3, FAM47E, PKDCC, GAB3, CMTM5, ACAP3, NARF, RMND5B, ECHDC2, ZNF653, AIDA, BRF2, SPRY1, MLPH, RHOBTB3, FAR1, CYP1B1, PLXNA1, LTF, C9orf40, TAGLN, TSKU, VWA5B2, KLHL21, ARIH2, ITSN1, RGS11, SH3BP5, UBE2H, SVBP, MAMLD1, TMEM41B, FZD4, CBLL1, PLD6, TUFT1, IGSF3, CHID1, ARHGEF12, CELA2B, PXMP4, ODAD1, STRADB, RIOK3, ANO10, CLCN2, STAM, RUSF1, MRPL34, SIRT5, ZNF692, CEP126, WIPF3, EIF3F, BCL11A, SAMD14, C5orf24, B3GNT9, TSPYL2, HPSE2, AQP3, RDH10, AMT, OSBP2, ALKBH7, ZNF622, CFAP251, PLPP7, CRYM, SNAPC3, SPON2, SLC3A2, GNAO1, WIPI1, FBXO32, SHFL, RASIP1, TIGD1, DCTN2, PTDSS2, EZH1, CLEC7A, APOL3, OR2AT4, PIK3R3, PPEF1, PTGES, RNF113A, ABLIM3, ENPP5, HPN, CCDC14, PLEKHG4, SURF1, SLC67A1, ACHE, LONRF2, SOX21, ANTXR2, MKNK1, NOXA1, CTU1, FADS3, SAT1, IL18BP, CFAP20DC, PFDN5, SERTAD3, PDIK1L, SNX32, UNC45A, SMAP2, RRAD, GPNMB, SEMA7A, SLC22A17, PPP1R15A, UBAC2, SEMA3B, CRB2, AIFM2, PTK2, EEF2K, ZC3HAV1, GDI1, B9D1, ACOT1, KLF1, NOP53, BPGM, CNTNAP1, TERF2IP, NCKAP1, HSPG2, RPS26, CNN1, RB1CC1, PLEKHH2, MYOM1, RFFL, FAM50A, CSF1R, TAF1, BRI3, LYSMD2, PARP12, BBS7, STX2, MROH6, BTBD8, PRIMPOL, RXRA, EPN3, ITGB4, RAB3IL1, GAB1, MAPK1, NEXN, RPL35A, EHBP1L1, RPL38, B3GALNT1, ZBTB7A, RHBDD1, POLL, HOOK1, BBC3, SLC11A2, ST13, KLHDC2, SMPD1, USP6, LNX2, PLA2G4C, NACA2, SEC31B, COL7A1, UBN2, MAFF, CORO1B, MACROD1, PCMTD2, MID1, CAMTA2, ENGASE, TEAD1, PDE4A, GUK1, TGFB3, CYTH2, UBE2V1, CELF6, OGFOD1, CTSF, EFNB1, KCTD17, GTF2IRD2B, ZNF34, APOL1, OPLAH, CCDC9, BBS12, STXBP1, ZNF514, GIMAP8, OPTN, KMT5C, ENPEP, SLC44A1, DUSP1, RGS20, SNX25, RFNG, ARL4A, LMNTD2, HDAC10, LILRA6, NIPSNAP3B, BTRC, PMM1, TPSD1, CYP3A5, CTH, ACSL6, HINFP, EMD, ELL2, TNXB, TCF3, ITGB5, IGSF9, PSD, DHRS13, NSMCE3, KMT5B, WBP2, SLC10A3, OGT, DNAJC4, TUBG2, GP6, TNFRSF19, ELOVL6, IFFO1, EPHB4, GRHL1, RSAD2, TDRP, INCA1, SLC41A1, TMEM175, FGFRL1, KIAA1328, ACAD11, STX16, CNNM2, FAM50B, GAS2L1, AKR1C4, ERRFI1, DNM3, TSC22D4, RTN2, SIN3B, STOML1, CAVIN2, UCP2, ZDHHC8, HSD3B7, PNPLA4, WDR31, SLC9A2, SLC22A5, HLA-DQB1, TSPAN13, CCNL2, RPL28, MUS81, RPS18, RIMS3, LAMA5, SPAG16, GAS2L2, IL21R, WSB1, PCMTD1, ARV1, ARHGAP23, TMEM9B, DPY19L2, EPHB6, MMP9, GNPDA2, UXT, EIF1, KIF13A, ITGA2B, USP45, PNKP, ATN1, NPB, RAB27B, BMPR2, PRPSAP2, GALT, CCDC191, FNIP2, F2R, HMCN1, ING4, SAMD5, RPL12, CD14, YIF1A, RPL17, CD163, AMFR, NRP2, LTBP4, NEK9, ANKRD36B, HS1BP3, ZMIZ2, C17orf100, TNNI3, FBH1, STIM2, CDC34, SLFN14, RPS21, HOXB3, CRELD1, AMHR2, FLCN, PGBD4, SYNGR1, RALGDS, PILRB, AP2A2, DGKQ, TSGA10IP, GPCPD1, ESRRG, PNN, EXOC8, ZMAT5, TSC22D2, TG, RFXAP, ZC3H11A, DHTKD1, CREB3L1, FZD7, C6orf163, ZNF529, CYBRD1, EPB41, RPS27, STK16, STK24, VAMP4, C1QB, TECPR2, BAG3, ANO5, FBN1, FKBPL, HABP4, SESN2, LAMB3, UBE2F, NOX5, SEMA4C, ENO3, H2AC6, KLF13, CA11, TRPC6, RPS3A, ADCY6, PRX, NUMBL, P2RX6, ITPRIP, SLC2A12, SPATA9, C20orf144, ABHD5, GUCD1, DCAF16, RPS29, TMOD2, LIPT1, SPATA7, CENPT, C1QTNF6, NPEPL1, GFOD2, ZSCAN26, NFKBIL1, ZSWIM1, EPS15, YIPF4, GXYLT1, KATNAL1, CLK3, SEMA4B, UBE2J2, SHB, CHRNE, OTUD5, PHETA1, LMO2, DOCK9, PROCR, RIPOR1, ANO6, DCAF11, MARVELD2, STPG3, TRAPPC6A, MAPK8IP3, SH3TC2, ALKBH2, RASL11A, MTSS1, ASS1, FAXDC2, ITLN2, LRRC32, WFDC1, CREM, TMEM115, MLXIPL, INSR, FMOD, NID2, ITLN1, TPCN1, DHRS12, SSX2IP, SCARB2, SEPSECS, ANXA4, EPN1, FAM53B, HIGD1A, RTL8C, PDK4, SHARPIN, ABCC5, RPS8, RUNDC3A, JAK2, EIF3E, ASAH2B, MYCBPAP, OSM, CADM3, ZFP36L1, CALB1, DHX58, PLEKHA4, PTGS2, USP21, LIG4, ST6GALNAC1, SLC25A27, ASF1A, PHLDB3, BSG, ZNF185, RGS9BP, LDB1, RPS5, UBE2B, PITPNM3, PTGS1, ABCB9, CDK11A, KIF26A, PFDN4, EXOC3L2, NAP1L5, ATP6V0D1, EPN2, TSTD2, SCRN2, TBXA2R, BCL2L2, MRPL2, TMEM98, CA3, SRI, EXD3, MIGA2, ZGLP1, NHSL3, MORN1, SLC43A1, SFXN5, CDH6, IDUA, SEMA6B, FOXJ2, PDE3A, PGAP3, IMPG2, MXI1, CARD14, STK32B, ITPKC, LIN37, MAST4, SNX21, RASGEF1B, RHOC, IL15RA, APBA3, ACOT2, RPL32, GAS6, MANSC1, CLK1, RAB12, EIF1AY, PLAG1, CCR10, SEC14L4, IL1R2, NAPEPLD, RIPOR3, AGRN, RBM5, ICAM4, TET3, KLHL18, VPS13D, PPFIA3, ACAD8, ADAMTS2, LGALS3BP, CDK10, RPLP1, ZCCHC14, MINK1, WASF3, BTBD19, PSMG3, ZNF358, NUDT6, ZNF563, DCAF8, FBXO3, DEDD, MIB2, MITD1, ATG4A, OFD1, PLIN4, IDH1, DGKA, PKIG, CD163L1, ALDOC, SLC11A1, FAM89A, TAL1, IRF9, OSBPL3, NME3, HR, LPIN3, THRA, EMILIN3, ABCA4, BOLA1, RUFY2, ANXA9, ZFP36L2, HDAC11, NEIL1, FKBP8, ROGDI, KIAA1671, RPL5, ZBTB4, LPAR5, RINL, SSBP3, MAMDC4, PLEKHH3, ISG20, WBP2NL, RASSF7, ABCA7, RPS6KL1, C1QA, SNTB2, CHKA, DOCK6, ESPN, ANK3, TMEM219, LRRC4, TNNI3K, SLC43A2, CCNDBP1, WSCD2, HLTF, FBXW4, PMAIP1, FAM13A, KLHL24, MTERF2, MAN2A2, LRRC23, SCAND1, LBH, KLF3, NBPF3, MAPK15, RPS2, RYK, BBS4, LGR4, TCF25, ZFTRAF1, FAM234B, TGIF1, EIF3D, MED8, TESK2, FOXO3, SMTNL1, NAPA, JAKMIP3, LRRC2, KLHL35, RYBP, FOSB, CCDC28A, ZNHIT1, KALRN, NINL, CCDC152, RAB13, NFE2, LILRB5, EEF1B2, ETV3L, STK11, PHETA2, FSD1L, CCDC112, RAB30, UROD, TOM1, FAT1, MFSD2B, RPS16, CSNK1A1, RENBP, CCDC183, ZFPM1, RPL29, PEX11G, TBC1D8B, PTPRR, UPK1A, PTGDS, TTLL11, GPRASP2, CFAP58, METAP2, EIF5A2, CYP21A2, SPTBN4, MPP7, HSPA4L, DDX17, LSR, OGFOD2, CAPRIN2, SEC22B, PODNL1, ZNF133, RORA
Column: NIHMS866513-supplement-supp_table4.xlsx-UpRNA_only-Gene_Symbol

Genes (497): ILKAP, TRAPPC6B, PLCG1, HBG1, ECH1, FUCA1, SIRAL2, EPB42, ACOT13, FCHO2, MPEG1, REEP6, HSF1, CFAP70, PER1, RPS15A, SCPEP1, RFESD, MACO1, CDC26, SELENBP1, TST, GATA1, MARK3, SERINC3, PPOX, FAM8A1, KIAA0513, ASAP1, APOC1, TMBIM1, TBC1D20, MINDY3, ARMCX3, PARVB, MITF, SLC40A1, CA2, ACADS, PPT2, CRAT, MICAL3, TBPL1, ARFIP1, SLC2A1, PC, HMGCL, BLVRB, H1-2, TIMM9, EZR, TSC22D3, UNKL, POLR1D, PYROXD2, F11R, CEMIP2, CTSB, LDLRAP1, CTSL, WDR97, SBDS, TMEM14C, DECR1, PDCD4, CA1, QPRT, MGAT3, IQSEC2, TRIM5, NDUFA5, TXNIP, LPIN2, MAP1LC3B2, SELENOO, SNX8, TFRC, IQSEC1, BCAS3, MAP2K3, DNAJC11, SH3GLB2, SERPINE1, NFIX, H2AJ, CLCN3, HAGH, NUDT4, RAB6B, BSDC1, ECE1, WDR27, SPTLC1, GOLIM4, BSPRY, LHFPL2, SNX9, CD70, ATP6V1C1, PI4K2A, AKAP8L, TBC1D17, CA8, HSPB1, GPT, OAT, SOBP, NFKB2, TANGO2, CNRIP1, PLA2G6, NBAS, CLCN6, TSLIG3C, CPOX, CYB5A, ATG9A, THG1L, SIGLEC1, WDR26, POLR3GL, AGPAT5, HMBS, EPHX1, IGF2R, PML, ZNF830, INTS6L, ITGB3, TARS3, LXN, TRIP6, JMJD4, CD58, PRKAG1, CALCOCO2, WBP4, PRAG1, MYO1D, GRN, SLC26A2, PGRMC2, PKLR, MTHFR, OSBPL6, OTUD7B, SIRT2, ZER1, ENG, GDPD1, VPS52, STEAP3, DRAM1, NCS1, UBXN6, PPARA, PIP4K2A, CPEB4, QSOX2, VWA5A, HPSE, TPST2, SDC4, MYO1E, UGCG, STRIP2, FAM117A, LMNA, RHOT2, SLC25A20, GSTM3, FIS1, VWCE, ART4, UROS, MYO1C, CYTL1, RAD23A, CTNND1, H3C15, VPS50, AHSP, PCYT2, ABCB10, H1-4, PSMD6, AFG3L2, H1-3, LRP1, PMPCB, ALDH3B1, IL17RC, GNB2, COL18A1, LGALS3, GNPDA1, PCCB, FN3K, RHAG, ICA1, TFR2, APOE, AGPAT1, GSTT1, N4BP2L1, MAOA, DNAJA4, TJP2, SOD2, SLC25A37, REXO1, MTMR12, ACSS1, CSPP1, FBXO7, XIRP1, VWF, RPL34, MAP2K2, DPF3, UBXN1, NFIA, CD36, SLC25A4, IFT38, C9orf72, FKBP5, AKR1C3, GALM, LGALS7, TMT1A, SOCS2, SLC39A8, PSAP, ENPP4, RAB9A, AKR1C2, RCL1, PIP4P1, RNF123, P4HTM, DCUN1D4, NAPRT, VPS28, TSC22D1, MORC3, NECAP2, ACOT8, HMOX1, SUOX, SLC26A1, MAP1LC3A, GSTM4, GSTM2, PRPF39, ETFB, IL1RN, SLC44A2, FCGRT, E2F4, CDH1, PAK1, HSDL2, GALNT10, ADD1, ALAD, S100A6, PIR, FRRS1, ADD2, CLIC2, A4GALT, BNIP3L, SCG3, RPL18A, JUP, TOP1, DDX52, ADAT2, SPTA1, FECH, ATP7A, PRICKLE4, ATM, TOP1MT, DSTYK, AASS, GALNT5, TUBA8, NDUFA8, PKN2, PPIP5K2, GALC, CBS, ATP6V0A1, CALCOCO1, CDC16, CDK5RAP3, SPTB, SAMM50, NMNAT3, TXN2, MRC1, GKAP1, CBX4, HTATIP2, APOBEC3B, ALAS2, JMJD6, BPHL, RBM41, PIBF1, RAB23, FAM3A, BLVRA, LRRC14, DNM2, CASP3, MGST3, SNX15, ERMAP, PECR, HDHD3, IRF6, GLCE, PPM1A, H1-0, CXADR, PRDX2, GMPR, RABGAP1L, NPL, TNS3, RNF5, C6orf89, GCLM, QTRT1, PCSK9, TRIM4, EPCAM, REXO2, TTF1, MPP1, TTC38, MOB2, MICALL2, COG7, CTSH, ALOX12, H4C1, RANBP10, STAB1, SORT1, RPL11, PDE6A, C1orf198, HPS4, HBP1, CLCN4, NUDT19, HBS1L, NEDD4L, SDR39U1, PIGL, TGM2, PROS1, FTH1, TRUB1, MAP9, NAT14, ISCU, GLRX5, DDHD1, CLYBL, FCSK, BCL2L1, HBQ1, CYB5R1, ROBO2, TPSB2, WDR13, TRIM58, NDFIP1, CMBL, USP15, ITGB1, QNG1, RNH1, KDM7A, PTMS, MINPP1, GDF15, PRKAR2B, PCK2, MUC1, EIF2AK1, GTPBP6, CYB5R3, RHCE, PON2, DPH1, SQSTM1, HEBP1, PDK3, HBG2, ZFYVE1, ZNF451, FDXR, SIDT2, SDCBP, TRADD, IGF2BP2, PCYT1B, WDR45, PICALM, DAG1, ST3GAL1, DPH6, YPEL5, JARID2, ATG2A, JMY, ARVCF, SEC14L2, SLC25A21, PFKFB2, REEP5, CLEC1B, CAST, AK1, SLC4A1, EIF4A2, ERI1, ISCA2, CD46, LEPR, TBC1D23, CGNL1, FARP1, NBR1, S100A4, UBAC1, STK25, ABCB6, ZRANB1, IRAG1, ACSS2, SLC29A1, PDCL, ZFYVE21, H1-10, KGD4, SERPINH1, MPST, TMEM63B, ALOX5, LTBP3, RAP1A, CCDC50, AMMECR1, LMBRD1, PLEK2, HECTD3, ATP5IF1, MYL4, FAM114A2, HEMGN, PFKFB4, LYPLAL1, FAHD1, DPCD, PNMT, ACSL1, PYCR1, SEC14L3, TPRG1L, MMRN1, GTPBP2, FAT2, GSTO1, ACAT1, NCEH1, KIT, EPOR, PPFIA1, FAM234A, ARL15, KEL, CLCN7, DYRK1B, TUBB2A, ISOC2, GABARAPL2, GNG2, H1-5, RETREG3, ANK1
Column: NIHMS866513-supplement-supp_table4.xlsx-UpBoth-Gene_Symbol

Genes (1045): NSMCE4A, NDUFB4, GPHRA, NDUFA7, PABPN1, DNAAF4, TSPAN31, PYCR2, PMPCA, ATP5PD, TBCK, OSTC, H3C1, CENPM, TRIM27, NDUFA6, PRPF31, TBCD, STRBP, SLC30A3, ANKRD1, ACCSL, ARMC10, NLRX1, CYBC1, FAHD2A, CLN3, PGAM2, NRM, ARL2, OTULIN, UTP6, UQCRC1, NIPSNAP1, CRACR2A, SENP3, SMC6, SKA1, MRE11, PHB2, MYRIP, SLC25A3, CD9, ANAPC5, WDFY1, MYLK2, RPF2, ANKHD1, TFAM, FTCD, ZNF319, CHST13, ERBB3, FUNDC2, NFS1, DAPK1, ZSWIM7, SLC25A11, EPB41L1, NDUFV1, BBX, TAF6, NOL9, NDUFS7, TF, NDUFS8, SLC25A6, WNK2, XPNPEP3, ABHD11, CDK4, CTNNBL1, MPDZ, VWDE, NLRC5, CCAR1, FAM184B, TMEM205, KDSR, RAB35, CENPQ, LAPTM4A, RIDA, STRA6, ING2, ENPP2, PLXNC1, DCP1A, MICU2, ETFDH, MTCH2, TRAF6, SETD7, ZNFX1, FDX2, RPL30, GNPTAB, APTX, AMER1, ATP5MG, OXSM, RHOT1, PTGR1, SNX19, WDR74, CDKAL1, AAGAB, NCAPG, COG4, RAB4B, ATPAF2, UTP11, NIPSNAP3A, KRT10, TUBGCP2, HEATR1, SURF4, BRPF1, LDLR, TFPT, NHP2, MCM10, MIPEP, SPC25, TIMM17B, MTG2, TMCC1, MOCOS, GAL3ST4, HSPA14, CFAP69, XPC, TRAP1, C5orf22, PTRH1, PROM1, PPBP, SLC1A2, GOLGA7, SAMD1, NIP7, FBLL1, NDUFB9, ZNF236, TRNAU1AP, NDUFB3, ATP10D, B3GNT2, LAX1, TTC3, HMCES, INTS1, RAB21, SYCE1, TACSTD2, H2BC5, CCDC90B, BAHD1, PHF6, ITGA4, VIRMA, RPL15, STAT6, UTP4, ATG5, GRWD1, DHX37, NF2, C19orf47, TRIP13, RANGRF, SLC12A6, COX4I1, SFXN1, DHRS7B, TXNL1, NIN, ARHGAP19, NUDCD2, SPATA31H1, GOLGA6L10, ARL6IP5, HBD, BRWD1, CTNNB1, SKI, ADGRG2, RAD18, INTS8, SYT3, DUSP5, SYNRG, MRPL35, PLCXD1, NPPB, RNGTT, ATG2B, NAB2, RIPOR2, BCKDHA, RAB10, SFXN4, APOBEC3C, PARS2, PSTPIP1, FCF1, ATP11A, PSMD13, BECN1, TDRKH, PHKB, DTX1, CPNE1, SIRT1, CWF19L2, BCS1L, TMLHE, EPPK1, PDK1, EEF1E1, JOSD1, MAPK7, HPX, USP32, CD151, DHODH, DLST, P2RX4, RP9, MED13, ADGRF1, NMRAL1, MLYCD, UTP15, ARL13B, BSN, FASTKD1, TFDP1, NDUFAF1, NMD3, AGPS, DBT, RBMS1, KDM5B, ARHGAP6, ESRP2, MCEE, ZNF616, TMEM63A, MCM3, URB2, MMAB, TIAM1, PCSK5, COG6, RAD50, DES, SPTBN5, NANOS1, RDH13, MRPL46, PBK, MYBBP1A, FANCC, S100A8, TSPAN14, GTF2H2C, SPRY2, KIAA0319L, HSPD1, ECSIT, TM9SF3, TIMM22, NELFCD, H2AC20, PAK1IP1, RNF169, PIP4P2, HSD17B10, MUC16, TUBB1, DHX34, NDUFA11, POFUT1, TRPT1, DRC8, CYC1, PRORP, GSTM1, SDHA, CCHCR1, AGPAT3, PHC1, BRCA1, CROCC, BCAP29, OLFM1, TMED9, ANO2, HNRNPH3, PNPT1, SLC7A1, POLR3A, TSPO, NDUFC2, TAS2R42, PTGR3, PANK4, MED14, CENPC, SLC25A12, PHACTR1, TRNT1, EPDR1, HSPE1, SSBP1, CPSF3, RUVBL1, NOB1, SUMF1, NOC3L, NNT, BOP1, DPM1, NDUFC1, TSR1, NUP160, LRRC40, ZNF577, VPS11, MIB1, POLK, CAMKK1, HMGA2, ECHS1, WSCD1, PCYOX1, TMEM11, DNAH10, TRIM23, RALGPS1, GAPDHS, SPG7, CRPPA, MCCC2, KIF20B, FGD6, MCTP1, CHMP2A, PRMT3, TRABD, ITFG1, IPO11, SKIC3, ARL8A, STOML2, LIAT1, EMILIN1, TNPO2, C1QBP, NBEAL1, MRPL10, PRC1, TIMP3, TMEM94, PLD1, UTRN, SH3BP2, IFT122, TSLIG3B, EML5, XRN1, FAM193A, TEX2, PNO1, NDUFS3, SCFD2, ALG11, GSTCD, ARID3B, RAG2, STX17, RGPD5, HBE1, DHX40, DCDC2, LPCAT3, AP2S1, ARL3, UBXN2B, UGGT2, NCOA2, NSD3, CFI, PPP1R12C, CBX6, APRT, ZFTA, FIG4, IPO4, RAB18, WDR3, CCNB3, ATP1A4, PGPEP1, GCDH, NDUFA10, TRAPPC4, ZNF574, EXTL1, RBL1, PRKAA1, ABCF3, HSD17B12, ZBTB33, DHRS11, ALDH5A1, LMLN, CTNNA3, PSMD14, SLC44A5, CDH26, ATP5PO, NDUFB10, ERCC2, VPS53, MDH2, STAT5A, SCG2, CD47, BRIX1, MGST1, CLDND1, NHLRC2, PHACTR4, WDR18, CEPT1, INTS10, CIBAR1, ANKS3, ODF2, FSD2, PSMD12, CD59, DOHH, EFCAB14, ZFYVE26, RDH11, WDR6, H2BC26, ALMS1, PTPRF, GTF2H3, COLQ, TUT4, MAN2A1, KCTD10, NDUFS2, GPD1L, MMUT, YARS2, SPOCD1, TBC1D1, TMPPE, SPRYD4, NUP210L, LIAS, MAP3K15, PSMD3, LCLAT1, DLD, FXN, LBR, UQCRC2, RUFY4, PDCD11, PRPS1, MTRES1, AIMP2, ACAD9, SERINC1, KRT2, H2AC4, ZNF215, NDUFB7, SAT2, RLIG1, HADHB, PRSS3, CSTF1, PTTG1IP, SMARCAL1, AZIN1, MAP6, SLC25A10, SUCLG2, TTC7A, MMGT1, CPLANE1, VDAC3, PUS1, VKORC1L1, IVD, GNAI3, ZNF521, PELP1, CD180, USP35, TOMM5, GAR1, HBB, MAK16, MYBPH, TMEM161A, NUP37, SPATA20, MAP3K6, MRRF, NDC1, UQCRB, MFAP3, PIGK, BAG2, GRPEL1, MTIF2, GUF1, DRG2, SLC25A13, KITLG, NUP62, MTPAP, DHFR, TUBA3C, ACADSB, COG1, MYO15A, NCDN, WDR73, MTO1, CISD2, LRP10, ATP5F1D, RXFP1, CDK13, FAS, TUSC2, ERCC3, PABPC4, IFT81, TMEM192, LONP1, CHCHD2, TACO1, CDC23, C1QTNF5, H3-4, CALN1, PDE4DIP, IFT74, AVL9, CCDC51, NAV1, WDR81, WRN, CHDH, DMAP1, TMEM109, ITIH3, SUPT20H, LYRM4, OSBPL10, HIP1R, NEK10, ABCA13, ATP5PB, TOMM6, CNNM3, COX7A2, MMS19, MTMR10, VMA21, PEX1, ATP5MC2, HIBADH, LAMP1, GALNT2, ADISSP, RAB38, RALB, CILP, ITM2B, LAPTM5, CCDC146, ITIH4, NDUFAF3, TAF6L, FIBP, PTPRJ, MRM3, ACADM, RNF130, MED1, SLC38A5, COX5B, TTC23L, ETFA, TUBGCP3, RMND5A, NOC4L, DIPK1B, GLG1, POLB, AAAS, ATP5PF, MTX2, HDDC3, ZNF346, BRAF, SESN1, TUBGCP4, RFC4, ABCA3, ANKRD28, UBXN11, RRS1, DMD, WDR76, SMPD4, MAD2L1, AURKAIP1, ALDH6A1, PNPO, NUP210, NSDHL, GART, UTP20, FMR1, TOMM22, EXTL3, NIPSNAP2, PKP2, RPL7, MCCC1, GFI1, NDUFB8, TSLIG3A, PANX1, NME7, MAEA, FYCO1, TSFM, CHD2, WDR75, MTX1, SIK2, ATP8A2, ATP5F1A, TEX10, TIMM10B, MEAF6, TMEM43, NLRP7, ADGRG1, MAOB, HSD17B8, HTRA2, MGME1, SLC43A3, TUBA1C, KRABD3, SKIC8, POLR1G, PUS7L, PITRM1, FAM151B, FANCM, SPINT2, NQO1, COMMD8, GCSH, CEACAM8, ATP2B4, PCDH17, SNAPC4, NDUFV3, RFC3, COX6C, ATAD3B, POLR1F, HBA1, NLRC3, H2AB2, PCCA, RPS27L, CTNNA1, CYB5B, TNFRSF10A, GNL3L, RAP1GAP2, ARF6, NLRC4, EIF4A3, MMAA, MFN1, TNFRSF10B, CIMAP2, ATG16L1, ATP5F1B, FBL, ARHGEF18, EIF1AX, TOMM40, METTL13, PASK, PALLD, COX7C, FH, RRP12, CHD8, OARD1, CTBP1, SMDT1, RNF24, MATK, TBP, CEP250, THNSL1, MCM4, RYR2, CCDC61, SPR, BLTP1, BOLA3, KRT1, HADHA, GTF2H4, CIBAR2, DACT3, RETSAT, GP1BB, MTFR1, SLIT3, SLMAP, PHB1, NFATC2, ARL1, MED6, GET3, HEATR6, ABCC4, RPAP1, ASAP3, ERGIC2, IGSF8, APLP2, RFWD3, STAMBP, MTOR, RECQL, CTTNBP2NL, MYO19, OCIAD2, MRPL38, RPS6KA4, SUCLA2, NUBP2, NFKBIE, COPS6, DUS4L, MAP2K6, CISD1, SEC62, LETM2, ATP5ME, PEX11B, HNRNPM, MPZL1, MYD88, HSPA9, REM2, DLAT, RAP2B, PF4V1, ACAA2, FPGT, TRMT2A, TIMM23, CLCN5, SRD5A3, NDUFA13, ATG4D, TRIM3, PAFAH1B3, TSEN34, OPA3, TNNT1, PPA2, KLHL13, FAM3C, SLC39A3, SDHD, RARS2, UBR4, MCM7, DHX32, GPR75, TMEM209, RTN4IP1, DTNA, ZNF629, MBTPS1, ATP6V1D, ZNF841, LSM4, FMN1, DYNLT1, IMP3, BRAP, ZNF687, PRDX3, YEATS4, EIF2B3, HMG20A, FBN2, ACSL5, TTLL12, ITPA, OSBPL5, CLVS1, KIF23, RALGPS2, TUBB6, CASKIN2, GLT8D1, PPP2R3C, BCAT2, ALDH1B1, AP4E1, SNX13, GGPS1, SKIC2, DNAAF5, CHCHD3, MCM5, UQCRH, TAF5L, ZDHHC5, IMPDH2, HDDC2, MYH10, NEDD9, ATP11B, CFAP36, ZNF224, TRIT1, HP, DTYMK, NFATC1, SEZ6L2, RPL22L1, BYSL, PTRH2, M1AP, AARSD1, NUP155, POLD1, GATD3, IL20RB, ARFGEF2, GNL1, ACY1, MTMR14, ZDHHC20, CXXC1, MYH3, BARD1, AFTPH, PDZD11, SUCLG1, SLC6A16, DDI2, TTC7B, IFIH1, OAS2, ELP2, PDGFRB, UMPS, RIOK2, MRPS27, NPC1, RPS6KB2, DMAC2L, EHBP1, EEF1AKMT2, MCUB, WAPL, REXO4, CHAC2, IREB2, MEGF6, NAXD, ARMC1, EEF1A1, ANAPC7, UCHL5, RRM2B, ATP5F1C, NCAPD2, PSMB3, LIMK2, TKFC, GNL3, GALE, ATXN3, MTMR4, ELP4, FAM111A, COX5A, KEAP1, ALB, PIK3R4, UQCRFS1, VPS37B, SCARB1, TAX1BP1, ATP5MF, CARD11, PCYOX1L, NUP93, PI4K2B, LRP5, ZNF519, TRIM59, NDUFB5, BCKDHB, TMC4, MAN1B1, AFG2A, CDYL, ATP2C1, RECQL5, OXCT1, GOT2, RO60, NDUFB11, EXO1, PPP2R1B, LANCL2, SMIM15, ZNF608, SLC25A15, CIAO2B, ATRN, S100A13, DARS2, GOLGA8B, NCOA4, NDUFB6, CHTF18, PEX2, GRK5, PIN1, SLC25A5, STON2, NOP58, ADGRG4, ERCC4, FASTKD5, CNTN1, TMEM168, TRMU, ARMC8, NDUFAF4, LRBA, CBR4, HLA-DQA1, CABIN1, KPNA6, CDC25A, TUBGCP5, ESCO2, EP400, PEX3, TGFBR2, TRMT5, SNX30, DPAGT1, KCNAB1, TFCP2, ISOC1, RAD9B, ST6GAL1, APOOL, TAF2, ATAD3A, INTS7, LETM1, UQCRQ, DDX49, C18orf32, TDRD3, THUMPD3, RAB28, ELMOD2, POMP, ARPP21, RSBN1L, CENPP, TMEM97, MPDU1, H2AX, CASP8, TMEM59, MED22, CPNE3, RFX5, ARMCX4, HARS2, WARS2, ANAPC2, PRPF38A, SUPV3L1, NOM1, TANGO6, PEX16, TIMM44, ST3GAL2, CDC27, SAMD3, ESPL1, NDUFA9, RPL23, THADA, BIRC5, NAF1, CIP2A, RIPK4, ASCC3, ETAA1, PTGES3, SMARCA1, URM1, TFIP11, PDHA1, SDHB
Column: NIHMS866513-supplement-supp_table4.xlsx-UpProtein_only-Gene_Symbol

Paper: PMC5771482 (part 2 of 9)
